Gene lists read by software from the paper's tables and supplementary files (Rummagene). Names were converted to human gene symbols, whatever the organism studied; row order is not kept.

Genes (269): RIMS1, SOCS5, BLTP1, SOX6, BEND6, PTCHD4, IFT80, KIT, USP32, SLC9A6, SETX, ING5, GOLPH3, HTR5A, CLCA2, TIFAB, UBE2V1, GATA6, MIER3, GRIK5, EPB41L2, FRMD7, EIF1, SEMA6D, KIF5C, CEPT1, LDHB, KLF4, CCSER1, DLG3, ZFHX4, PEDS1-UBE2V1, DLG2, XPR1, TMEM33, ARAP2, PRLR, LAMC1, CXCL12, RNF139, KCNAB1, MBNL1, QKI, PBRM1, WBP1L, MB21D2, CENPM, GAP43, TSHZ2, NALF1, TSC1, ARL4C, CDIN1, SLC16A7, HSPA12A, USP6, TRMT9B, RBPJ, LRAT, ZBTB20, PPIL1, PDE10A, CADM1, NPAS3, DISC1, ACSL4, ISL2, GRIK3, RASL12, BACH2, SPINK13, MEST, NOX4, CPT1A, TCF12, SBSPON, POLR3G, ANKRD34A, MYCBP2, RNGTT, CENPO, CCDC88C, DCAF7, RB1CC1, YWHAZ, BLOC1S6, EIF2S1, RAPGEF3, ALOX5AP, NPY1R, USP14, PYGO1, EXOC6, FZD8, NCAM1, POU3F2, METTL21C, SLCO4C1, TMEM65, ADGRL2, CSNK2A1, ZIC1, BBOF1, GPR61, ELAVL2, PABIR1, KLHL20, MXI1, LPAR4, CCN2, ADAMTS3, CLIC5, SAMD8, PIGL, SPOCK1, JAK2, UBE2E2, ZNF470, MYO18B, ARHGEF12, EIF2A, NR5A2, NUCB1, USP38, SNX6, CHSY1, BAHCC1, PDK3, GREM2, FLRT3, SLC4A4, NXT2, PCDH7, ITGA10, PDE4D, SEC23A, HNF1B, ZRANB1, POC1B, BNC2, SGIP1, ZFP82, C9orf40, MAP3K21, SERINC4, SPATA22, ST3GAL2, CDKN2AIP, HAS2, NLGN3, DNALI1, AHR, PALS1, UBE3A, EDEM3, PDE3A, BBS10, KMT2A, RPN1, SLC7A11, ITPRID1, MAP3K5, OXTR, B4GALT5, HOXD3, ARL14, ASF1A, PHF6, INSIG2, POU3F1, SLC16A2, BMPR1B, ATPAF1, WWC2, PLEKHA3, CDH20, SOX14, RHOBTB3, NLK, MAP3K20, SNAP91, PTBP3, PROSER1, RBM47, SLC2A8, PAK5, TTC39A, P2RX2, SPAG9, CBX3, NFIX, LSM11, REST, OPA1, ABITRAM, CRISPLD2, KLF5, SIPA1L2, RUNX2, ELAVL4, ZFP36L2, KRTAP1-3, XAF1, RLF, ANKRD50, ELK4, BCL6, CREBZF, UST, TSPAN2, POU2AF3, CASZ1, VPS35, SPATA6, ZSCAN25, NCOA7, CLEC5A, PDPK1, GMFB, OCIAD2, RASD1, CNGB1, YBX1, HABP2, MGAT4A, DERL1, TENT2, UNC5D, SGK3, CAST, CNIH4, DCUN1D4, MMGT1, GTF2A1, SETBP1, USP49, HLCS, TNPO3, SEC24A, MMD, CUX2, SPOP, TCF4, EIF4H, HOXB3, GRIK2, ATP1B1, MUC15, PTPN4, CPNE8, DIP2C, DUSP19, VAT1L, ZNF326, CNRIP1, CSTF2, ITPKB, PITPNA, SERAC1, TRIM39, PPARGC1B, FBXO10, SLC38A11, APBB2, ATXN7, ERC1, GUF1, ZNF471, SSTR1
Column: Table1.XLSX-miR-375_Target-Unnamed_4
Caption: Click here for additional data file

Genes (1107): NR3C2, KLLN, BIN1, SH3GLB2, DEDD2, LRRC40, LRP6, PTPRR, SH3PXD2A, DNAJC13, CCNY, TRIM71, SLC35A5, GLG1, LARP4B, GREM1, EPHB1, SLC9A7, MFSD6, TMTC2, CDC25B, SLC17A5, TLX2, A1CF, STXBP5L, PIK3CB, CCND1, ZNF76, DGKG, ZCCHC10, SEC11C, ERBB2, FSHB, PPM1E, YPEL4, TMEM87B, JAK2, EPHA5, SOX11, CCDC50, POU2F2, RELT, C1orf185, TMEM164, ARCN1, ZBTB7C, DDX3Y, WNK1, CYBB, CCND2, GPR19, TLR6, SMC2, REPS1, GMEB1, CHRDL1, GOLGA6D, HCAR3, PHF13, TANC1, ZNF578, PEX19, PIP4K2B, PIGM, HNRNPA2B1, XKR9, C2orf68, OSGIN2, GGA2, TRIM48, THPO, BIRC6, GRAMD1B, CD226, PPCS, PPIC, PFKFB2, GALNT4, TCF4, CPD, CCNJ, DAZL, IRF2BP2, ATF2, RNF170, FRS2, MAPK1IP1L, MANEAL, PPP1R9A, NEXMIF, BCL11A, IL11, PI4KB, IL33R, DNM2, AFG1L, NBEA, SIX1, CAV1, HMX1, ANKRD12, ZNF441, SMAP1, NFATC3, SAMD4A, HHEX, HCN1, AGK, TRIM44, COX5A, CLDN19, CEP68, ADORA2A, VEZT, MAPK9, UEVLD, TRERF1, NIPSNAP3B, DIXDC1, LAMP1, ATP8B1, FAM222B, WNK3, ZFTA, ANKS6, USP14, POLH, THSD4, GABRB3, PPARGC1A, PPP3R1, EAF1, MAN1A2, DLGAP1, ENAH, GNA15, SMIM13, CDC7, LCOR, TMEM64, REEP1, TRMT11, MRPS34, ELL2, RASA3, ASXL3, CBFB, ADAMTS9, HAS2, POM121, FOXC1, ERV3-1, DHCR24, LILRB2, CARTPT, PLXNA2, ZNF691, SOCS4, ISM1, NECTIN3, SDHD, RPS6KA5, KXD1, XKR7, RHOBTB3, TSC1, YTHDF3, PCMTD1, GTF2H5, RELL1, LYRM2, KLHL13, FOSB, WDR41, CXCL14, ESCO2, TRPM6, FLVCR2, EPB41L5, CSF2RB, P2RX1, NXPH4, CALML4, HS2ST1, IL12RB2, PTPRD, OPRM1, GLP1R, ZNF286A, NCOA7, CELF2, DIP2B, CLCN5, VSNL1, CORO1C, RXFP1, NABP1, CHORDC1, ACSL4, ARL8B, NOP10, CHCT1, LSAMP, CASK, BDNF, SDHAF1, MMGT1, CCDC117, TP63, TUB, MTMR6, RPS6KC1, ELAVL3, CDH11, TET2, GCNT2, PRPH2, PANK2, ANKRD33B, SHC1, KLF3, DTX1, COX10, IL23A, CPPED1, BTBD1, CMKLR1, ZC3H7A, LRIT2, HCAR2, DUSP14, PDK3, GUCY1A2, SLC4A1AP, OGT, KLF11, CENPL, BEGAIN, ARHGAP30, AKIRIN1, EZR, CD200, RIOK1, MTMR7, RAB22A, BCL9L, SLC25A35, SCML2, ELOVL6, GOSR2, NEMP2, CLEC18A, RASSF4, CDH2, WDFY3, CREB5, GRAP2, DYNC2H1, STEAP4, DLG3, KHDRBS3, MCL1, ITPR1, ACSM2B, DPP4, LRP2, UGT2B28, NEBL, KBTBD13, DBH, TUT4, PPP1CC, HRH4, RBFA, KLHL29, JPH2, CACNA1C, ELAVL2, RAP1GAP2, SEMA3E, NOX4, PCYT1B, KCNA3, ZCCHC14, FBXO40, CAMK1D, ENTHD1, ARHGAP11A, KHDRBS1, KDM2A, LRRC8D, PTAR1, SNRPB2, FAM168B, SGIP1, GTPBP2, ZNF521, ADGRL3, SELL, SLC16A6, SETBP1, DCUN1D1, NTNG1, SEMG2, DNAL1, REL, STARD13, MAP1LC3B2, PRKCH, GBP3, RAB10, GPR83, RAB30, KCNJ14, NOVA1, ACAT1, MAGI1, NIPBL, ARHGAP10, AFF1, SLITRK1, PDIA3, RPS6KA3, CNOT1, PPIL4, TSPAN18, NFAT5, SELENOI, LRIT3, STX18, TRPC1, MAP3K13, PRUNE2, ZNF736, CLMP, EVA1C, NUDT7, ILDR2, USP9Y, ZNF451, GLIS3, PLAA, PHEX, HMGCR, ZNF549, SMIM7, PALM2AKAP2, IKZF5, MBNL1, KCNJ1, FLT1, TAF5, LDLRAD4, PDPR, CDKL5, AHNAK, WDR26, FAXC, RANBP2, SP6, KIAA1549, BRWD1, DSG1, ATF7IP, VAX2, GPR65, PDE3A, MAN1C1, CD5, CPNE8, AEBP2, IRF6, RABGAP1L, ARIH2, NCR3LG1, TGFBRAP1, IST1, NRARP, ENDOU, DHH, NEUROD1, ELMO1, GPC3, IKZF2, VAPA, PLXDC2, BTBD7, TENM1, ZDHHC21, COX15, OTUD7B, DYRK1A, SLC43A2, SRRD, TRIP12, ANKRD10, ATAD2B, RPL17-C18orf32, ERBB3, CDC50A, TCF7L1, CREB1, MYCT1, RTKN2, UBE2E1, IPO5, TMEM178B, ERGIC1, TICAM2, RASL10A, BPY2C, TRIM13, FAM227A, DSG3, ZNF705A, HS3ST3A1, TMBIM1, CHN2, SP1, CERS6, CSRNP2, RBFOX2, HGSNAT, FGD5, LPP, UBA2, FAN1, SCN2A, P3H2, CUL3, GET4, DVL3, GPBP1L1, DCAF8, SLC19A2, STBD1, PABIR2, MAP1LC3B, ZNF793, FOXL2NB, ZNF423, AASDHPPT, KSR2, CTDSPL2, DRAP1, EXOSC9, CYP27A1, ZNF224, GALR1, PPDPFL, ESR1, C2orf76, ATXN1L, ARHGAP29, CNTNAP2, BMAL2, ELF2, AK4, ATP2B1, UBP1, SPRY3, TANC2, ALCAM, INPP4A, WNT9B, DUSP16, UGT8, ZBTB20, PDE1C, STXBP5, L3MBTL4, WNT2, UBN2, STYK1, SERINC3, DMD, MYH15, ROBO1, TFEC, KCNK6, NRG3, GZF1, YPEL2, GABBR2, FAM13C, SS18, CCR9, ZFHX3, PTPRJ, RBMX2, NUAK1, SLC17A7, ZNF737, TXLNG, CHD5, TMEM237, TMEM87A, BRF1, CEP85L, GSTM3, SLC24A2, AP3M1, LSMEM1, BBS4, ABRAXAS2, C18orf32, CTNNBIP1, MID2, ELAVL4, RNF217, ZNF699, JRKL, TNFRSF10D, DCAF16, POLK, ZMYND8, BEND6, SOCS7, GNAQ, GPR176, C17orf58, PSMC6, CDK14, SOCS6, KCNA1, SPRED1, GYG2, BNC2, TMED7-TICAM2, CCNT1, STX12, MVB12B, EFNB3, TRAM2, ACER3, SNAP47, SLC38A7, MARCHF3, ESYT2, SEC24D, OPHN1, MAP1B, MEIS2, CRTAP, JARID2, SEPSECS, C2CD2, ATXN1, GLRB, EVC2, PRAMEF19, SLFN13, SH3TC2, SRP19, ALPL, POC1B-GALNT4, SUB1, ZNF544, SPRYD7, MYORG, TP53INP1, RNLS, FHIP1B, SAMD12, IL1RAP, C3orf62, PPP1R1C, UFD1, MLLT3, LSM8, EPHA7, MAG, CTDSPL, RETSAT, B3GNT5, USP28, YAE1, ATP6V1C1, ACADL, RERE, GDF6, CSRNP3, AKAIN1, DOCK8, NSL1, TARDBP, RREB1, DRC4, SSR3, NSG1, IRAG1, CDC23, PPM1K, ZNF367, STON2, SGCZ, TTN, ZNF713, PRAMEF18, APH1A, TMEM239, PRKRIP1, AP3M2, GSPT1, GNRHR, HELZ, DUSP19, SEC22A, CYP20A1, SLC35E4, SLC22A6, CCDC25, CAPRIN1, SLC43A1, VPS35, CEACAM6, SOX14, BCL2L2, NTRK2, CCDC144A, LSM5, VASH1, ZBTB34, SKI, PROSER1, BRCC3, MON2, TOMM70, PDCD6, CAMK1, RGS20, TMEM255A, MCOLN1, ONECUT2, ZNF335, HTT, IGFBP5, ARHGAP26, ROR1, KCNMA1, RBSN, TMOD3, TBC1D9, COG5, TFAP2A, ASPH, PEX5L, NPTX1, TSLIG1, TRIM55, POU3F2, SZRD1, ZBTB21, SOS1, MPZL1, SELE, RSPO4, RAP2C, ORAI2, CAVIN2, SPCS3, AFF3, AP1S3, SEMA5A, ACSM2A, PERP, INSM1, MMP16, GAL3ST3, MGAT3, PSME1, IRGQ, UMAD1, POFUT3, LIG3, BMPR1A, MIDEAS, SLC25A24, BPY2, ABR, PLEKHM3, JPH3, B3GAT1, KIAA1755, AGBL4, NALF2, ZNF629, CDADC1, TPT1, CRACD, PRKRA, SUSD5, FTSJ3, HAPSTR1, AMIGO1, MYO10, NWD2, XRN1, DNAJB5, SLA2, ANKFY1, BORA, AKAP1, EBF2, TRIM66, BPIFC, MPZL3, MRPL22, EGR1, ZNF704, C4orf46, EXOC6B, FLRT2, CAMK2D, C9orf72, BPY2B, MLXIP, CCDC120, SHF, ATP8A1, LTAP1, PDGFRB, UBA6, NES, POGK, RSPO3, CACNG2, METAP1, SLITRK4, CELSR3, FER, NKAPD1, RGS7BP, ESRRG, GPM6A, PSME3IP1, GDA, GRPR, INO80D, LATS1, FAM86B1, IL7R, EPHB6, AQP11, BBS12, HNRNPUL1, BCL2, LEPROT, POU2F1, ZNF605, TMPRSS15, POLA1, NAA15, NOTCH2, RHOT1, SF3B1, EFEMP2, PROX1, FNIP1, ZBED8L, NBR1, ABHD13, FNDC9, VGLL3, PCGF3, THRB, NAV1, CD300LF, ZCCHC24, EVX1, KMT5A, SLC39A9, GDNF, RPL36A, INTS2, WDR76, DTX4, GUF1, FAM47E-STBD1, GAPVD1, GABRG2, KITLG, RANBP6, ZDHHC17, ADCY6, ZNF792, RAB40B, SEPTIN11, MFSD11, SGCD, TRIM38, EMP1, NAPG, ANO6, DENND5A, TGFBR2, NDRG3, ANKRD17, DECR1, GPR52, FGF5, TTC39B, XYLT1, GRPEL2, VANGL1, RRAGC, ZDHHC14, PRAMEF12, FAM8A1, SIRT1, PLCXD3, ZBTB7A, SYTL5, DCUN1D3, CDK6, CWC22, ZKSCAN2, TMEM127, AGPAT4, ADCY1, PAG1, TSLIG3B, PCYOX1L, RICTOR, PRKACB, HNRNPA1, SLC12A7, CCNT2, ASIC1, FAM3B, RAB14, BIRC2, EIF2AK3, ESYT3, ZCCHC9, SAMD5, RNFT2, ANKRD13A, SPMIP1, SRXN1, GANAB, CFLAR, ARMC8, GUCA1B, CLEC5A, DNMBP, PWWP2A, FUT9, SHE, ARID3B, ITPK1, WDFY2, ANGPT1, AAK1, TPRG1L, ADRA1A, MPRIP, ERC2, DLX6, AP1S2, PRKAB2, EPHB2, GGT7, FBXW7, HAPLN1, ANGPTL2, DPF1, UFL1, ANKRD13C, VN1R1, PRDM1, SEC61A2, BACE2, ZFP91, PRRX1, GPATCH11, TPPP, NSMF, NCBP3, MTCL1, HGF, DLG5, ARX, GOLM2, ATF6, SRSF1, RUNX2, NFIC, ST8SIA3, ZNF483, FARP1, SAE1, FGF18, IGFBPL1, PTP4A1, CRKL, LIN7A, TMEM108, NAA60, TTYH1, DLG1, AP1S1, GPT2, SLC35B3, ZNF652, COL5A3, CCDC40, ATRN, NOS1AP, CLCN4, PDE4A, FBXW11, ADAMTS5, PDHX, MYSM1, SNRK, TAL1, FAM117B, RGS16, FBN2, CACNB4, HIC1, SLIT3, PAIP2B, GPR26, NAA40, ZSWIM3, LNPK, DMTF1, EDEM1, TOX3, TMEM50B, SEMA6A, ACSM5, ZFHX4, RAB33B, RASSF10, IPO8, VWA8, AMOT, RHOBTB1, BRPF3, TNIK, IGF2R, TNFSF15, SMOC1, M6PR, OPALIN, EPS8, MAPRE2, METTL15, SPOP, FRY, ANO5, FBXO22, PTPRC, HLTF, RBM24, ZEB1, GID4, DNAAF19, TCF12, TFAP2B, TNNI1, MAP4K4, MME, TAOK1, PTPN1, ARHGEF37, GRM1, RALGPS2, HYAL4, CCPG1, TMEM156, GNAS, TMEM263, MRPS17, UNC5C, CDK13, MEFV, HOXC8, HMGA2, SLC12A6, NR3C1, TTC23, TMEM213, NMT1, AFAP1, HS6ST3, TNRC6B, KCTD1, DLG2, CHD7, PTPN4, MED29, RUBCN, ZDHHC20, GPR6, FAT3, TMEM181, LATS2, ZNF282, ARHGAP5, ACBD7, FBXW2, CREB3L2, RUSC1, PTPRT, IL6R, DHX38, STOX2, RPL7L1, CDH4, PRDM2, SLC37A3, PKHD1L1, PHKB, LRRC59, SLF2, CD93, SLC44A5, GXYLT2, RCOR1, SSRP1, NXPH1, POLR2F, FBXO9, RRS1, PRDM8, LCORL, SLC4A8, IL21R, TMEM236, DNAAF9, ZNF155, CHP1, PHOX2B, GOLGA6A, PLCH1, GAN, BICC1, GOLGA6B, SOX4, PRR11, RIMS2, RGL1, SLC38A9, ABCB6, DCC, MALL, ARAP2, FZD4, ZNRF1, ELMOD1, RASSF5, NRBF2, AMER1, UGGT1, PSKH1, AMMECR1L, ST7, VAPB, MICU3, GTF3C1, HSPH1, FRAS1, EEF1E1, SIX2, PID1, MOCS2, BCL9, LPAR1, MCCD1, MICAL3, NFIA, WWC3, GPATCH2L, SGPL1, UGDH, ANGPTL1, PAQR8, PRSS38, ARHGEF33, KLF12, SASS6, HECW1, SNX2, FAM177A1, HOOK3, PRTG, ATP10B, RBM15B, AP2A2, CCNI2, ZC4H2, TENT5A, HMCN2, HYCC1, DCLK3, ATXN7, PGAP1, APH1B, CLIP4, IQSEC1, CDK1, IRAK3, GATD3
Column: Table1.XLSX-miR-204_Target-Unnamed_4
Caption: Click here for additional data file

Genes (349): TMEM183A, FCF1, JARID2, HOXA3, UNC13A, LRRC8C, LCA5, MTMR3, TMEM168, SSPN, MAPKBP1, FUS, CCNB3, SDC1, ARSK, LGALSL, CSGALNACT1, TGOLN2, TPM4, SLC7A1, PAFAH1B1, ZNF660, MAGEC2, FIGN, RAP2A, MSL3, TRA2B, GATA3, COPS7B, FLRT2, RBMS3, DLG5, SLC24A4, RB1CC1, SKA1, PLA1A, PCDH10, KCTD16, ELOVL2, SUSD6, SUMF1, XPNPEP3, IGDCC4, NKTR, RAPH1, SIX4, C1QL4, CNOT9, GATA6, ZNF445, CRLF3, KLF4, CTNNA1, KCNA1, SH3TC2, HOXA1, TRMT10A, TSEN34, DAZAP1, TENT4B, ZNF367, SETD5, EBF2, SH3D19, BACH2, CCDC177, ACAD11, VDR, WDR55, NUP50, ACVR2A, ATF2, SLC35E1, NCOA6, PRLR, GOLGA3, LHFPL4, GRIK1, ZNF502, CDC14A, FMNL2, ATP6V1B2, RPS6KA5, BDNF, ACTG1, CEP85L, HTT, XYLT1, CYTH1, SMAP1, SOBP, TNFSF8, KCNJ3, DCAF4L1, BLZF1, KLC2, HERC6, CADM2, ZNF780B, CLTRN, SERTM1, SNX4, ID4, CHST4, UNC5B, MLEC, INF2, ATCAY, PCLO, NCOR2, CCDC88A, MTSS2, CEP170, KLHDC10, KLHL29, CCDC186, TIAM1, MTF1, EIF5A2, SMPD3, FAM111B, KANSL3, UBOX5, ZBTB6, EDEM1, ITGB8, PRKCI, NR2C2, FAM91A1, CHD6, WDR26, E2F7, NR6A1, RNF20, MICB, XRN1, SIGLEC11, WNT9B, DOK5, INO80D, HOXB3, TMEM268, BICD2, CNOT6, TFRC, FANCC, SGCZ, CSMD1, ANKRD13A, LRRC8B, GINS4, CDK6, RNF2, ZSCAN22, SEC22C, RNF112, KCNA6, SNX18, BAZ2B, TENM2, INHBB, ITPKC, MYBL1, GIMAP8, YAF2, OTULINL, LRP12, ZC2HC1C, TRIQK, CRK, GRIN3A, LRRC17, EPN3, M6PR, KLF11, MCM7, AGPAT3, NETO1, KCTD18, C6orf132, THEM4, BCR, NEDD4L, FAHD2B, POLH, COXFA4, RGS8, LIX1L, CADM1, ZSCAN1, UNC5D, FXR1, CAMK2B, PRTG, NR4A3, TMED3, UBE2I, KLF7, USP12, ZC3HC1, FNBP1L, HOXD10, SMIM10L1, SLC35F5, NR5A2, ARG2, LSS, CREBL2, RTN4R, GRIK4, ARSJ, PIK3CA, ANKS1A, MLLT6, FSD2, CHL1, USP46, ERI2, MTF2, UTP14C, MAP4K4, POP1, ARL13A, SUN2, PEX5L, RORA, RPRD1A, PHLPP2, LRRFIP1, CAVIN2, IL5RA, ABTB3, PTPN4, EPHA5, TBX5, BCL2L11, HCN1, ALX3, NFASC, SON, CNN1, ATP6V0D2, KCNH5, HNRNPK, CSRNP3, ANK1, CLCC1, TMEM121B, ZMYND11, SCN3A, GTF2H1, MAP3K7, SCGB2A2, CREB1, TMOD1, GABRB2, ADGRL1, CTNNBIP1, TRIM36, ARHGEF12, RNF186, ANKFY1, CNPY3, SAXO6, ST6GALNAC6, GPR3, CABP4, VPS13D, IFFO2, PAX1, GATAD2A, SHANK3, MAPRE1, TXLNB, SLC25A53, FRS2, WWC2, SNU13, ITSN1, ZNF492, TRIM2, PLCXD2, KCNJ6, OPRM1, ERAP2, CLEC18A, EPHB2, BLOC1S5, BAZ1B, CLEC2B, SVOP, HAS3, TMEM132B, MLLT10, DOCK11, GLS, PDZD8, CLEC18C, URGCP, SEC14L1, GSPT1, CNIH4, TNRC6B, ANXA7, INSYN2A, RALGPS1, RPL13A, CEP350, PATL1, L3MBTL3, RFPL2, PRRT3, ZNF154, JKAMP, DENND6A, BBX, TNIK, TLE3, PRKAA2, PIK3C2G, UBE2K, TMEM119, TRMT2B, SPAG9, SMURF1, PDE1C, ADGRG2, BPNT2, PDE7A, ARK2C, HRH4, SLC38A2, KIAA1549, SERTAD2, GCNA, USP15, SLC30A2, UTP14A, TFAP2C, EPHA8, TRIM66, TSPAN33, MDGA2, CNST, AAK1, CYP7B1, GALNT1, IGF2R, EPHA2
Column: Table1.XLSX-miR-10b-5p_Target-Unnamed_4
Caption: Click here for additional data file

Genes (214): PNKD, PFN2, SOX9, POLR3E, NEURL1B, MEOX2, RBMS2, ALG10, GNL3L, FAP, ZCCHC2, MYH11, XPO1, MYO10, GALNT7, S100PBP, PCDH17, C9orf72, MAST4, PLAGL2, PRUNE2, UBE2J1, ACTR3C, SIX1, ADAM19, STK35, KIAA0408, ZBTB41, ELL2, OTUD6B, PPP1R2, TBC1D10B, STOX2, TBL1XR1, CNOT9, TLCD4, TNIK, CCNT2, LIMCH1, PTPN13, FNDC3A, TP53INP1, UBE2V2, SETD5, SEC23A, FHIP2A, RRAD, DOLPP1, ZMYND8, NT5E, PAPOLA, STK39, NECAP1, CHST2, YOD1, SEC22C, FAM43A, SMAD1, BRD1, STXBP5, PLEKHM3, SPEN, RRP15, NCAM1, CARF, ITGA6, SRSF7, SLC35C1, CCDC117, NFAT5, ANO4, TMEM170B, MTDH, ADAMTS9, ROR1, DCUN1D3, RUNX1, KLF10, CNKSR2, BDP1, DDAH1, PHTF2, UBN2, RGS8, LPGAT1, PDE7A, PTP4A1, DESI2, XPR1, HOOK3, ATG12, ADRA2A, CLOCK, SOCS1, CCDC43, RIMBP2, ANKHD1, VIM, FKBP3, MEIOB, RASA2, CYP24A1, EML4, LHX8, PLPPR4, RTKN2, CHIC1, SCN2A, SLC35A3, STIM2, CALCR, COL25A1, PPARGC1B, RORA, EML1, EED, KLHL28, ADAMTS3, CCNE2, NEDD4, HDAC9, CFL2, APOBEC3F, CHD1, LMBR1L, RAP2C, TMEM181, GOLGA1, LRRC17, YTHDF3, ITPK1, RFX7, BRWD3, SCN3A, ANKRA2, STAC, LCLAT1, TNRC6A, TENT2, KLHL20, FRMPD1, WDR82, SEC24A, ANKRD17, PLEKHO2, PAPOLG, SLC12A6, SNX18, CHL1, ZBTB11, PIP4K2A, CCDC97, SOCS3, SH2B3, MIER3, MLXIP, SCARA5, E2F7, CBX5, SCML1, SNX16, PRDM1, ARID2, RUNX2, FBXO45, DCTN4, GABRB1, LMBR1, RARG, PEX5L, COL13A1, IRGQ, MARCHF6, USP37, KLF12, SH3PXD2A, LIN28B, NAV3, REEP3, AZIN1, PLPP6, TNRC6B, NDST1, B3GNT5, HCFC2, EXTL2, EEA1, WDR7, TWF1, TLL2, ZNRF1, CELSR3, MKRN3, ASB3, FZD3, PTGFRN, STX2, RFX6, SCN9A, FOXG1, DLG5, NFIB, ELK1, GMNC, FRZB, PPP3R1, PHIP, SPOCK3, BRWD1, PHACTR4, PON2, ZNF544, SAMD8, YPEL2
Column: Table1.XLSX-30a5pAND30b3p_Target-Unnamed_4
Caption: Click here for additional data file

Paper: PMC9895092 (part 2 of 2)
